Source: Rummagene, which extracts columns of genes from supplementary tables. Genes are given as human symbols even where the study used another organism, and not in the table's order.

Genes (25): FOXD2 FOXD4L4 FOXF1 FOXG1 FOXJ2 FOXK1 FOXL1 FOXO4 GATA1 GATA2 GATA4 GATA5 GATA6 GFI1 HOXA9 KLF4 KLF5 LEF1 MAZ MECOM SP1 TCF7L1 TCF7L2 ZBTB7B ZNF148
Column: 41598_2024_63346_MOESM1_ESM.pdf-1-Unnamed_0

Genes (436): ABCB4 ABCC9 ABCD2 ABHD1 ACOT1 ACP3 ACR ADAM12 ADAM23 ADAMTS1 ADAMTS18 ADAMTS19 ADAMTSL1 ADGRB3 ADGRG2 ADGRL2 ADGRL3 ADRA1A ADRB2 AFF3 ALDH1A1 ALDH1A2 ALDH1L1 ALKAL1 ALPK2 ANKRD1 ANKRD18B ANO4 APBA1 APCDD1 AQP10 ARHGAP20 ARHGAP28 ARL4C ARSL ASXL3 AUTS2 AVPR1A BARHL2 BASP1 BCO1 BEX1 BMP2 BMP3 BNC1 BRINP3 C11orf96 C2CD4A C3orf70 C8orf34 CACNA2D1 CACNG6 CARD6 CCBE1 CCDC141 CCDC169 CCDC80 CD1D CD302 CDH10 CDH12 CDH7 CDHR5 CDK15 CHRM3 CHRNA9 CHST4 CLCN4 CLVS2 CNR1 CNTNAP2 COL14A1 COL21A1 COL24A1 COL2A1 COL3A1 COL4A1 COL4A2 COL5A1 COL5A2 COLGALT2 CPQ CPXM1 CREB5 CRIP3 CRISPLD1 CSRNP3 CUX2 CXCR4 DACH1 DACT1 DCDC2 DCHS1 DCN DENND2A DGKK DISC1 DLGAP3 DOCK8 DOK6 DRD4 DYNC1I1 EBF1 EDIL3 EDNRB EFEMP1 EFHD1 ENPP2 ENTREP2 EPHA3 EPHA4 EPHA6 EPHA7 ESRRG ESX1 EYA1 EYA2 FAT3 FBLN7 FGF12 FIBIN FIGN FILIP1 FLG FLI1 FLT1 FMN2 FNDC1 FOXB1 FOXQ1 FREM1 FREM2 FRRS1L FUT9 FZD10 FZD8 GABRA2 GABRB1 GALNT13 GALNT5 GALNTL6 GAS1 GCNT2 GDNF GJA5 GLI3 GLRB GNG2 GOLGA8T GPC3 GPC6 GPRIN3 GREM1 GREM2 GRIN2B GSAP GUCY1A1 GUCY1A2 GUCY1B1 GYPC HAND1 HGF HLA-DQA1 HLA-DRB5 HOXD10 HOXD4 HOXD9 HS6ST3 HTRA1 HYDIN IFI44L IFITM1 IGDCC3 IGFBP3 IGFBP5 IGFBPL1 IKZF1 INHBA INSC INSM1 IPCEF1 IQSEC3 IRS4 ITGA4 ITGA8 ITIH5 ITPKB KCNB2 KCNK15 KCNT2 KCTD19 KIAA1217 KRTAP19-1 LAMA3 LGI1 LGR5 LHFPL6 LHX9 LIN28B LINGO2 LINGO3 LIPG LIPI LIX1 LMO3 LOC102724197 LPAR6 LPL LRP2 LRRC2 LRRC63 LRRIQ1 LSAMP LUM LYPD1 MAF MAGI2 MAP2K6 MEIS1 MEOX1 MICU3 MMP16 MOXD1 MPPED1 MPPED2 MTUS2 MYEF2 NAP1L2 NCAM2 NCKAP5 NDNF NEDD9 NEFM NHLH2 NKX2-2 NKX2-4 NLGN1 NNT NPNT NPY1R NR2E1 NR2E3 NRG3 NRP2 NTNG1 NTS NWD2 OAS1 OLFML1 OLFML3 ONECUT1 OPRK1 OSTN OTX2 OXGR1 PABPC4L PALMD PAMR1 PARD3B PAX1 PAX3 PCDH10 PCDH17 PCDH18 PCDH8 PCDH9 PCDHA11 PCDHB15 PCDHGB2 PCDHGC3 PDE1A PDE1C PGM5 PGR PIEZO2 PKNOX2 PLAG1 PLCL1 PLD5 PLPP4 PLXNA2 POSTN POU4F1 POU4F2 POU6F2 PPARGC1A PRDM6 PRDM7 PREX2 PROK2 PROX1 PRR5L PRRX1 PRTG PTCHD1 PTGIS PTPRD PTPRO QPRT QRFPR RAB3C RAB6D RAPGEF4 RARB RASSF9 RBMS3 RBP4 RERG RFTN1 RFX6 RGPD6 RGS7 RIPPLY2 RIPPLY3 RLN2 RNF150 RNF43 ROBO2 RORA RPL39L RUBCNL RYR2 S1PR1 SAMD9L SCG3 SCN3A SCN9A SCUBE3 SDK1 SELENBP1 SELENOP SEMA5B SEMA6D SHC2 SHISA2 SHISA3 SLC35D3 SLC40A1 SLC5A12 SLC6A20 SLC8A1 SLC8A3 SLCO2A1 SLCO6A1 SLFN11 SLFN13 SLIT2 SLIT3 SLITRK1 SLITRK3 SLITRK6 SMIM43 SMOC1 SMOC2 SMTNL1 SNCAIP SORBS2 SOSTDC1 SOWAHA SOX21 SOX5 SOX6 SPATA18 SPOCK3 SPON1 SPRR2F SSTR1 ST8SIA4 ST8SIA6 STAC STC1 STUM SULF1 SULT1C2 SULT1C4 SULT2A1 SUSD5 SYK SYNDIG1 SYT16 TBX20 TCEAL3 TCF24 TCIM TDRP TEK TFPI THBD TMEM100 TMEM154 TMEM178A TMEM200C TMEM271 TMEM35A TMEM74 TMPRSS13 TMT1A TNC TNMD TNNT3 TOX TRAM1L1 TRANK1 TRPC6 TRPS1 TSC22D3 TSHR TSHZ2 TSHZ3 TSPAN2 TWIST2 TXNIP UNC5C UPK1B USP44 USP51 VAV3 VEGFC WDR17 WIPF1 WNT5A WWC3 XCL1 XKR5 XYLT1 ZBTB16 ZMAT4 ZNF331 ZNF334 ZNF423 ZNF471 ZNF502 ZNF718 ZNF804A ZNF846 ZSCAN23
Column: 41598_2024_63346_MOESM2_ESM.xlsx-Sheet1-Unnamed_2

Genes (39): ACTL8 AFF2 AR ASTN1 AVPR2 BEX5 CCNA1 CDH11 CDH8 CHRDL1 CNKSR2 DGKG DLGAP1 ENKUR F2 FBXL7 FGF13 FOXD4L4 FOXJ1 H2AJ HFE IGFN1 JAKMIP2 KCTD8 KIAA0825 KRT80 LRATD1 MT1E NPIPB13 RAET1E SGIP1 SLCO1B3 SMPX SPEM3 TCF7L1 TMEM47 UNCX ZBED2 ZNF492
Column: 41598_2024_63346_MOESM2_ESM.xlsx-Sheet1-Unnamed_5

Genes (66): ACSS3 ADAMTS18 ADAMTS5 ADAMTS8 APBA1 BEX1 BMP2 BNC1 C11orf96 C3orf70 CHST8 CIMIP2A CLCN4 CLIC5 CLVS2 COL14A1 COL2A1 CXCL12 DGKK ENTREP2 FOXA2 FOXB1 FREM1 FZD10 GDF6 GJA5 GREM2 GSPT2 HOXC12 ICAM2 IGFBP5 INHA INSC IQSEC3 IRS4 LINGO3 MLC1 MMP24 NHLH2 NLRP6 NR2E3 OTX2 PAX7 PCK1 POMC PROX1 RBP4 RORA RYR2 SCUBE3 SEMA5B SEMA6D SHISA2 SHISA3 SLC8A3 SLIT3 TMEM179 TMEM35A TRANK1 WWC3 ZNF221 ZNF285 ZNF331 ZNF595 ZNF681 ZNF737
Column: 41598_2024_63346_MOESM2_ESM.xlsx-Sheet1-Unnamed_9

Genes (21): ADAMTS12 ANKRD1 AR BEX5 CHRDL1 CNKSR2 DLGAP1 FAM133A FGF10 KCTD8 LRATD1 LRRTM1 MT1E NEGR1 NME5 NUPR1 SOX11 ST8SIA2 TCF7L1 TMEM47 VSNL1
Column: 41598_2024_63346_MOESM2_ESM.xlsx-Sheet1-Unnamed_12

Genes (41): ABCB4 ADGRL3 ANO4 ARHGAP20 CDH12 CHST4 CREB5 DACH1 EPHA3 EPHA6 ESRRG EYA1 FZD8 GAS1 GUCY1A1 GYPC HS6ST3 LAMA3 LGR5 LIN28B MAF MMP16 NCAM2 NDNF OLFML3 PCDH9 POU4F1 PPARGC1A PREX2 PTGIS RAB3C RARB RBMS3 SMOC1 ST8SIA4 SULF1 TMEM200C TNC TRPS1 TSHZ2 ZNF804A
Column: 41598_2024_63346_MOESM5_ESM.xlsx-Table_S6-Supplementary_Table_S6_Down-regulated_TCF7L1_target_genes_with_promoter_TCF7L1_binding

Paper: PMC11139868
